Paper: PMC3267718
Source: Rummagene, which extracts columns of genes from supplementary tables. Genes are given as human symbols even where the study used another organism, and not in the table's order.

Column: pone.0029784.s001.xlsx-1A_87_unique_genes_HLHSvsC-LV-Unnamed_6
Caption: transcripts were common to both HLHS-RV vs. Control-LV and HLHS-RV vs. Control-RV comparative analyses. **Table S1**  Summary Table to show the list of differentially expressed and alternatively spliced transcripts in HLHS-RV vs. Control-LV and Control-RV samples groups. Transcripts are ranked in order of chromosome location.(XLSX)  Click here for additional data file
Genes (77): SUCLG1, DCTN5, HSD17B8, EIF5B, ZNF789, AIG1, COX18, CTSH, APOOL, SLC49A4, FLRT3, SLIRP, GTF2B, ZC3HAV1L, PSMC4, BCS1L, C3orf62, LGALS2, NES, TMEM126A, MRPS10, USP15, XPNPEP1, ITGA6, OTUD7B, MFSD1, CDADC1, OR51M1, EIF3K, SOS2, GRAMD2B, HEMGN, NDUFAB1, VPS45, SKIC8, PARL, ARHGEF6, CERK, ABCA1, EDNRA, XIRP2, RNASE1, LNX2, RGS5, ZNF385D, CSRP3, MGST3, STARD10, HLA-DRA, SSPN, ISCU, UQCRQ, COX4I1, CPNE4, FAABTP, MYL9, USP16, LSM5, IDH3B, RAMP2, HMBOX1, CETN2, SCFD2, HPGDS, ZNF622, IFI44L, VMA12, AFG1L, PMPCB, TIMM21, DCAF16, NPTN, AKAP8L, VEGFA, COQ3, TMEM117, NAP1L3

Column: pone.0029784.s001.xlsx-1A_30_unique_genes_HLHSvsC-RV-Unnamed_6
Genes (28): COL6A3, BEST3, PDE7A, NEK10, SPOCK1, CILK1, TFPI, MEGF8, LITAF, PI15, TPST1, PLOD2, IFRD1, FEM1A, GAB3, SFRP1, DGLUCY, MCTP1, ARSJ, KRABD2, KCNJ2, RYBP, LSMEM1, LDB3, C10orf71, ZNF678, C1orf21, ACO2

Column: pone.0029784.s001.xlsx-1A_66_overlap_genes_HLHSvsC-LV-Unnamed_6
Genes (49): SLC25A37, NDUFV1, P2RY14, COQ10A, ZNF180, AFDN, PEX11B, NDUFAF1, OSGEP, ADO, MRPL46, TMEM186, MPC1, RGN, BEX1, PROM1, ATP5F1A, UROS, PSD3, TEFM, HBB, COQ6, RAB3IP, SPTA1, GOT2, C17orf75, CRYM, SLC25A20, ZFP3, USP2, IFI44, PIGU, DCLRE1A, BNIP3L, MFAP5, EPCIP, NIBAN1, ZNF106, AIFM1, SPRYD4, NDUFA8, ARL2BP, ALDH1B1, RTN4IP1, BORCS7, SGK1, POPDC1, RAB9B, COQ7

Column: pone.0029784.s001.xlsx-1B_953_unique_genes_HLHSvsC-LV-Unnamed_8
Genes (805): TBCEL, NFX1, OAS3, MARK1, ASXL2, MPP7, STRBP, SCCPDH, PRMT2, HECTD4, COPA, SCN7A, AGTPBP1, PDZD2, CDKN1B, SYF2, INSIG2, ARV1, YEATS4, AP3D1, CIRSR, OSBPL1A, CLK4, RAD51C, TRAPPC13, CDX2, WDR7, ANKRD11, UBR5, TPD52, ACVR1, WDR77, PGM1, PHKB, JARID2, NCOA1, TRIM33, ZNF385D, YWHAB, ALAS2, TMBIM6, SLMAP, BTBD10, SPTAN1, SH3GLB2, PROSER1, IFI16, BBS7, UBE3C, ALDH3A2, CLTC, MRPL23, FXR1, SLC38A11, PRKAR1A, SAMTOR, TECPR2, KIAA0319, ABRAXAS2, TNS1, ALG13, L3MBTL3, MIS18A, KRIT1, NR3C1, RAB3IP, TTLL7, GFUS, IWS1, SRSF11, PSME3, ACIN1, AP3B1, ANK3, LSM14B, LNPK, DHX36, RB1CC1, FBXO40, MDM4, LANCL1, RPA3, RALB, NPTN, RPRD2, DLD, ABCA8, PSMB2, COG6, IPO5, TJP1, NUP107, HDAC2, ADCY9, PRELID3B, GPRC5C, PLCE1, ACP6, SACM1L, BAZ2B, GHITM, GART, C5orf46, RBM12B, RBM28, CPEB4, PWP1, TCP11L1, GUCY1B1, ORC6, AIMP1, PARP6, GATAD1, MDH2, FCSK, UPF3B, ATP5F1C, RWDD3, NAE1, DERL1, IFNAR1, CTCF, CSNK1A1, GLO1, EDNRB, RPS6KC1, JAK2, GIGYF1, RRP15, CALD1, DCUN1D5, EPB41L3, ESRRG, CYC1, LYVE1, PARK7, LMNB2, DELE1, FAM76B, PFKP, ABCG5, SRP68, AKAP1, RAB35, PTPN12, USP24, REST, SGCB, NR1D2, DNMT3A, RNF38, SMARCA2, ATP5MC3, PSMD11, PRKAA1, POGZ, RCHY1, EFTUD2, PDE5A, AGFG1, POLD3, DNASE1L1, ATF7IP, TCEAL4, APBB1, CD163, DCUN1D4, MYOM3, GPALPP1, RMDN2, RNF10, DCAF12, PPP1R7, IFT81, PTGFRN, ELP2, ARAP1, PARVA, TSPYL4, DIRAS1, SIPA1L2, BUD13, PIKFYVE, CAT, MYCBP2, KCTD3, SETD2, HEG1, MARK3, LRBA, TGOLN2, GNPAT, HDIP1, RBM26, FLII, SF3B2, USP4, EXOSC10, PCDH7, GAB1, MICU2, PFKM, ERGIC2, STAM, STYXL1, RRAGB, MEIS2, CTNNBL1, MAP3K4, PHC3, ZNF502, STK39, DGKD, CERK, MAPK8IP3, SLC36A4, SNX27, AKAP12, RPA1, PTPRK, EPS15, DRC8, PGRMC2, RSRC2, CYB5D1, MYADM, HEMGN, MYOZ2, CERS2, KAT6B, ABCC4, PRKG1, ILF3, LGTN, CD99L2, ASB10, NOP14, TTBK2, CASP3, IQCB1, ARHGAP1, ALPK2, FASTKD2, SENP3, DHRS11, PDCD10, ODF2, METTL14, VIPR2, CTR9, GRB2, UBAP2, ZGRF1, CBLB, SLC26A2, CDC37L1, ATXN1, ATXN7L1, PSMD12, MDN1, SENP2, FLNC, EFHC2, GLA, PAK1IP1, SMARCA1, CDC40, MYEF2, UBE4B, CD2AP, SCAF11, LSM4, VPS52, ESF1, SLC4A3, FAT1, CRIP3, DDX46, TTLL5, MOB1A, AKAP8, NES, ANLN, RBBP6, NIPAL2, SRRT, AKT1, BBS9, USP48, XPNPEP3, NSD3, GALNT11, DYRK1A, HLA-DQA2, GNG12, SMARCA4, CRNKL1, JAZF1, DDX5, PRPF18, RADX, MTERF2, PTK2, SEC24B, ZFP28, DNMT1, PEX7, BRD8, NELFCD, CA2, LIMCH1, PAXIP1, ATXN2, RTCA, ELF1, ACSL3, CEP192, SUPT20H, PPT1, STK25, EIF4G1, CYFIP1, KLHDC2, SEMA5A, TRAPPC4, RSRC1, HLA-DRA, HMCN1, RANBP3L, MKRN2, TARS1, KTN1, G2E3, SNRNP200, URM1, ESYT2, LARP4, CGNL1, POLR3A, DKK3, PNN, ZNF385B, UQCRC2, TYW5, ALS2, DDB1, COPS7A, ATP13A3, MTDH, NRDC, MLLT3, SDE2, DDX27, ARHGEF7, EPRS1, PBRM1, RYR1, HOOK3, MFSD1, ACSL1, YEATS2, LONP2, VPS35, SMPDL3A, PDLIM3, RPRD1A, ACYP1, UXS1, TRMT1L, SAP30BP, LUC7L3, USP16, ACP1, EIF2B4, POLR2B, HERC4, LEMD3, PJA1, PHIP, MRPS35, UGGT1, G3BP2, UBR4, PDE8A, ZC3H13, STAT6, HDDC2, DLC1, VRK1, STT3B, IGFBP5, FKBP3, SSR1, BLTP1, MLX, SYNE2, TCERG1, LYST, PRKDC, DCAF7, MRPS22, ALDH1B1, CTNNA1, DOCK5, CMPK1, MOSMO, USP33, ZDHHC6, FN1, DNM2, SFXN1, KLHL20, NDUFS3, CCDC126, LARGE1, SLC25A46, FEZ1, ABI1, FSAF1, NDUFA5, FAM111B, NCOR2, RTTN, PHF6, NEO1, MAP3K20, MPC1, TMUB2, NTAQ1, MTERF4, NUDT9, EXOG, ITLN1, HEXB, EPC1, TAF7, ARPC5, SUPT7L, PPP1R12A, POLB, TUT7, TRIM35, VLDLR, KRT4, ADCY6, DIMT1, CUL1, ALAS1, PSMD6, ARRDC3, EGFR, SMPD1, MED13L, CEP63, STK11, DYNC1LI2, MGAT2, TCEAL1, CAV1, HPS5, EXOSC7, ELAPOR2, SRPK1, ERP44, ARPP19, ARL6IP4, SLC71A1, MTFR1, MSRB2, NFE2, UPF2, UBE3B, RINT1, HNRNPAB, OSMR, SRSF4, NEK1, CCNT2, LUC7L2, PRC1, NADK2, VPS13B, MRPS5, AAMP, CUL4B, LTA4H, RAPGEF2, NOLC1, NOP16, MTOR, ATF6, FH, VEGFA, SKIC3, CCPG1, PPP1R11, SEC22C, P4HA2, CCDC50, PLCL1, NCAN, C1R, DZIP3, AKAP11, RTF1, AP5M1, SPEN, SEC62, ELMO2, HEPH, ALKBH1, AGO1, UIMC1, ZNF143, IFT172, EMC2, CNOT2, CHCHD4, CTNND2, CHD6, EIF2S1, SHROOM3, SLC39A7, SNX7, PPP4R1, DCN, PRPF38B, CALR, POSTN, P3H2, SLC39A1, BCKDK, CAND1, RNMT, TPM2, ANKRD12, ASCC3, PRKD1, MAN1A2, STAMBP, ZNF239, STAG3, HECTD2, ROBO1, EFEMP1, UBAC1, ROR1, AGGF1, RB1, SNAP23, CYB5B, MFAP1, TMX4, LMO7, TOB1, CDC42BPB, UFSP2, DHX38, EPHX2, DAP3, USP28, PPIE, ITFG1, CAV2, SF3B3, PON2, EIF3I, XPO4, ZNF680, TTYH3, EPB41L1, PDE3A, SPARC, PIK3CA, CLYBL, COQ6, ADAMTS1, PNPLA8, RASAL2, PKD2, TCF3, LAMB3, METAP2, SPTB, TMEM59, CRBN, NBAS, AP3M1, AGPS, IFT57, GINS1, CPVL, NCOA3, CYTH3, INTS7, DDX47, TEK, KLHL41, TMEM186, CPSF6, KHDRBS1, BCL11A, HEATR1, DIP2C, TNFAIP8, ARL1, ZNF622, HSPH1, TEFM, MAF, INPP5F, PARD3B, YARS1, SIN3B, UGP2, PAK1, ADSS1, RAE1, UBA5, FRY, NIBAN1, GRSF1, MCM8, FRAS1, INPP4B, FAABTP, KIAA0319L, FAM114A1, NFATC3, TNFSF10, DECR1, SSR4, MFSD8, DCBLD2, PLOD2, ARHGAP24, UBR1, SLC38A1, SEC31A, BZW2, KDM6A, SPCS3, ARMCX3, SMTN, REPIN1, NDUFA12, TARS3, CAPN2, PPP6R3, RICTOR, DST, SETDB2, ZBTB10, TMCO1, ACTN4, CALCOCO2, DLGAP5, VSTM1, MSANTD4, TNRC6C, TTC21B, NLK, CREM, HECTD1, MLANA, NUP214, SETD5, DGLUCY, CREB1, ASCC1, KLC1, CSTF2T, TRPC1, HNRNPH3, PLEKHH2, PPARA, ARHGEF10, EIF3M, PLA2R1, AFG2B, CCDC91, PALLD, SGPL1, TEX2, HACD1, CAVIN3, DIP2B, THUMPD3, DYNLRB1, PRP4K, SLC2A1, FAM163A, DOCK7, EIF5B, ZHX3, TUBB6, CERS6, POLR1D, TOGARAM1, CUL4A, TACC2, SDHB, ZFC3H1, PAF1, DYNC2I1, PCMT1, GPHN, COPS6, ZNF638, SSBP2, SHISA5, RCN2, ACTN2, GFM2, MAFB, DDX39A, CHD1L, MYH10, ATP6V1D, IQCN, VTA1, MAPK4, MERTK, FAR1, ACYP2, ADNP, DDX24, CCDC34, SHC1, BACH1, DVL3, SLK, CYB5R3, APEH, TNNC1, UCHL5, PAPOLA, STAB2, EMSY, VBP1, DDX42, PDHX, DSP, EIF1B, AKAP8L, GZF1, CNBP, HERC1, SLC9D1, IDH3B, COQ9, RIN2, MAEA, LRCH3, XRN2, LTN1, ARNT, DARS1, ZFR, WIPF1, ARGLU1, PSAP, CFL2, HNRNPR, RIC8A, TTC19, PSMA2, IFNGR1, HNRNPH2, PPFIBP1, PARP1, UBE2E1, WDR4, HTR2B, YME1L1, RYR2, SESN1, MYOC, EID1, INTU, ANKFY1, PMPCB, CRACDL, FASTKD1, TBCK, LARS1, KDM2B, UTRN, ROCK2, NEMF, MALT1, FILIP1, EML1, GLE1, MICU1, FBXO27, MTCH1, PSMG1, DMAC2L, ARHGAP29, CALU, PSEN2, CTNNAL1, TFB2M, SUPT6H

Column: pone.0029784.s001.xlsx-1B_98_unique_genes_HLHSvsC-RV-Unnamed_8
Genes (78): INTS2, KMT5B, OR10AD1, EIF3D, PPP1R18, DPF3, AHNAK2, OSBPL3, PHF2, SLC9A8, EDC4, FGGY, MCTP1, DOCK1, IFT88, FYCO1, DEFB125, ACSM6, CCKAR, ZNF480, WRN, P3H1, NAP1L3, ALDH5A1, TBL1XR1, GAB3, PSMD1, SLC4A7, ATP6V1H, DGCR8, TAPT1, FERRY3, CMTR2, AGBL4, ATF7IP2, RAD54L, ATXN10, HEY2, BEST3, LOXL2, LIPG, LRRC10, NCOA6, MORC2, JAM3, GPRC5B, DRC3, BPIFC, IER3, FGF12, PEX12, TXNL4B, NCAM1, SREK1IP1, ADGRB3, STS, ZNF544, PITPNC1, PMP22, KDM5A, PDS5A, PLD6, SMNDC1, SLC14A1, MRPS25, SASH1, ENAM, CDH11, NAV2, NIPSNAP2, INO80, TMEM71, KIAA1586, CFAP45, SMG9, ITCH, ABCG2, SPG7

Column: pone.0029784.s001.xlsx-1B_427_overlap_genes_HLHSvsC-Unnamed_8
Genes (353): RASSF8, USP2, AGBL5, TSPAN12, TBC1D4, NOP2, DBN1, YTHDC1, MRPS26, ITSN1, RSRP1, CALB1, DMXL1, CPSF2, NAT10, UBXN1, DNAJA4, POLE3, SENP6, BAG6, HENMT1, TBC1D31, COBL, NLRC5, KPNA1, EED, HBS1L, UBXN4, VWC2, XRN1, SEL1L, APPL1, PTP4A3, UBTF, ERBIN, MXD1, GOT1, VIRMA, KAT6A, PKD1L2, NPPB, DHX29, TAOK3, SLC22A4, PROM1, PTPRF, UBLCP1, DDX23, UBE3A, SGMS1, NF1, GAPVD1, ANK1, ABLIM3, ACSS1, HSDL2, TMEM18, CIPC, CYFIP2, WDR35, FTSJ3, PARD3, CD55, EIF4ENIF1, TMEM168, CAPG, SUPT5H, JUN, MYO6, AKAP9, GIGYF2, TFRC, OS9, PEX26, SLC27A6, SPOCK1, GABRP, TRPM7, POLQ, AHSA1, HNRNPM, SOCS4, OXCT1, TNKS2, COL3A1, RBM10, PKP4, TTC14, AARS1, SEC31B, STAT2, NCOA2, NR2F6, PDCD11, WAPL, TBCC, EIF4G3, HACL2, MAP3K15, NBEA, MLH1, HK1, RABGAP1, PTPN3, MTMR1, CLPX, FNBP4, TCF25, SLC41A1, VPS13A, ENAH, ADAMTSL5, ERCC8, KCNAB1, BRD2, TRIP10, STK33, PAN2, CAPRIN2, PUM2, USP47, GNB1, MMS19, XIRP1, DYNC1H1, DNAJC21, STRIP2, ELP1, NUP98, ZNF326, ARFGEF1, CALM1, CYP1B1, SLC5A1, HSPA4L, NUP93, SMARCC2, ANKRD17, SPTBN1, ITGA11, ITGB1BP1, PCM1, ATP5F1A, HDHD2, DHX16, ACO1, KIF1C, ZNF106, NFAT5, ATP7B, CCNJ, ABCA1, TRAPPC10, DNAJA2, SNX2, WDPCP, PYGB, CRYM, COL21A1, CTNNB1, PTMS, GDE1, RGN, IPO8, ABCC9, SLC44A1, KCNC4, TMEM87A, HSPA4, CNNM1, PPFIA2, COL6A3, FGFBP3, ATP1A3, DMD, DCTN1, HSD17B4, SESTD1, AATF, TKTL1, UQCC2, AFDN, TNNT1, CNPPD1, USP13, SYNPO2L, NME7, CBFA2T2, RBM23, NDUFA6, WDFY3, SMC1A, VPS13C, MARK4, PPME1, TRIM40, GSPT1, GNL3L, XPO1, WDR3, ADORA3, BBX, PI15, SLC11A1, EIF2AK3, USP5, ATP6AP2, ANP32E, TMEM164, PELP1, UBAP2L, PPWD1, MBOAT2, PEX19, SCN5A, ANKS1A, CD1C, LKAAEAR1, MYL3, ANXA7, ASAP1, MBTPS1, CLGN, ETFDH, HCFC1, KMT2A, ACO2, COQ2, MYLK3, SUPT16H, WDR1, ZCCHC10, SART3, CLOCK, PPIF, SLC4A4, HDLBP, SRRM2, APLP2, PRXL2A, TIAM2, FOXP1, CENPB, DAZAP1, MED29, PATJ, SPTA1, FBXL3, HBQ1, CD74, CCL19, ULK3, DSG2, RASGRP1, PDS5B, SGCG, LIG1, PLK4, SNRNP48, ITSN2, LRRC49, RNF32, TRMT13, MYBPC3, TRIO, NDUFAF7, TP53BP1, YLPM1, GRM1, CCDC68, RYK, USP9X, IQGAP1, PCF11, SSRP1, KCNE1, NDUFB11, BAZ2A, SNRNP70, IARS1, CPNE4, FBN2, PKD1L1, VPS29, LASP1, LARP1, CAMK2B, AIFM1, KANK2, PHLDB1, FNBP1, WSB1, MYOM1, BIRC6, GFM1, TET1, ME2, WDR59, ARB2A, MYO18B, ATAD2, RAB2B, EPB41, ABCC5, NEK10, RBM3, SFRP1, SUGP2, SLC25A20, EPB41L4A, NDUFS2, KDM3A, DAAM1, DENND5B, AP2M1, CNTRL, MARCKSL1, MORF4L2, DLG1, COG5, RBM17, EZR, ITGB3, INTS3, CADPS, ANK2, MAP4K4, SPG11, NUAK1, PCTP, COPS2, SLC8A1, THOC7, PLRG1, LRPPRC, HIF3A, CASP7, SMARCC1, ATPAF2, OPA1, CDH2, TLN1, TP53INP2, CSPP1, USP34, RNF40, PSD3, EXOC4, BAG3, NUB1, PTPRR, MEF2C, CACNB2

Column: pone.0029784.s001.xlsx-1C_109_unique_genes_HLHSvsC-LV-Unnamed_6
Genes (93): GTF2B, PSD3, SPRYD4, TMEM117, XIRP2, RAB3IP, OR51M1, VMA12, SOS2, COQ10A, RGS5, BORCS7, MFAP5, POPDC1, EPCIP, COQ7, DCAF16, PSMC4, OSGEP, TMEM126A, MRPS10, STARD10, BEX1, CSRP3, BNIP3L, LGALS2, MGST3, NDUFV1, BCS1L, C3orf62, EDNRA, ITGA6, GRAMD2B, NDUFAB1, SUCLG1, LSM5, DCTN5, ZNF180, IFI44L, ARL2BP, SLC49A4, SKIC8, COX4I1, MRPL46, RAMP2, VPS45, HBB, UROS, COX18, LNX2, MYL9, RNASE1, UQCRQ, ARHGEF6, USP15, ZNF789, CDADC1, ZC3HAV1L, AFG1L, RAB9B, ZFP3, GOT2, NDUFAF1, RTN4IP1, HSD17B8, OTUD7B, COQ3, AIG1, XPNPEP1, NDUFA8, ISCU, DCLRE1A, EIF3K, IFI44, HMBOX1, PIGU, HPGDS, CETN2, C17orf75, SCFD2, SLIRP, APOOL, ADO, NAP1L3, CTSH, SLC25A37, SSPN, PEX11B, P2RY14, FLRT3, TIMM21, PARL, SGK1

Column: pone.0029784.s001.xlsx-1C_1336_unique_genes_HLHSvsCL-Unnamed_8
Genes (1125): SMPD1, COPA, GIGYF2, MFAP1, FAM76B, CLTC, CCL19, PPME1, WDR59, NDUFA6, SNRNP48, CERS6, SEC31A, DLGAP5, TCERG1, PARP1, ITGB3, HACL2, KTN1, CDX2, RNF32, CUL1, TTC19, ITFG1, VPS13C, CTNNBL1, CLGN, PCM1, SIN3B, PHC3, ANLN, EIF4G3, HEATR1, FRAS1, HSD17B4, MAPK8IP3, PARD3, EIF1B, RSRC1, PLK4, ITSN2, AKAP1, PDCD10, FH, GALNT11, TMEM87A, AAMP, CHD6, TRMT1L, BUD13, NEK1, KDM6A, INSIG2, JARID2, TRMT13, NF1, PTGFRN, PLA2R1, SSRP1, COBL, PPP6R3, FNBP4, RPRD2, TET1, RIN2, UBE3C, NOLC1, MFSD8, FSAF1, UBA5, KDM2B, CAV1, ASCC3, TNFAIP8, RRAGB, FEZ1, HENMT1, COPS2, EPS15, PPT1, SMARCC2, USP28, PDHX, UXS1, NBAS, NDUFB11, METTL14, DMXL1, DSG2, XPNPEP3, SF3B3, CSPP1, FBXO40, CLPX, LASP1, FAM114A1, MARK3, GART, EPB41, GAB1, CCDC50, CHD1L, EDNRB, YWHAB, SNX7, SCCPDH, DRC8, TMX4, ATF7IP, HACD1, VSTM1, MYADM, BBX, ARGLU1, SLC8A1, DNASE1L1, PSMB2, OSMR, HDHD2, MMS19, ITGB1BP1, AP3B1, SLC5A1, NCOA3, BCL11A, MGAT2, SHISA5, CGNL1, WDR35, LMO7, SMPDL3A, TGOLN2, UIMC1, CAPG, ATP1A3, FGFBP3, OSBPL1A, CAT, AATF, ACO2, NEMF, FILIP1, KIF1C, BIRC6, ZBTB10, INTU, ACTN2, MYL3, KDM3A, UQCRC2, JAZF1, CSNK1A1, YTHDC1, DOCK5, EED, UBXN1, EIF3M, IFI16, PUM2, LIG1, RBBP6, NUAK1, MLH1, PAK1, UBXN4, NR1D2, SLC38A11, NRDC, KCNAB1, ATF6, SRSF11, BAZ2A, HECTD2, KAT6A, ARHGEF7, CPEB4, PPP1R12A, TTC14, IQCN, MED29, MTCH1, TRAPPC13, COL21A1, MEF2C, RBM23, PARK7, TPD52, SUPT20H, TFB2M, INPP4B, VLDLR, STK33, AGBL5, ZGRF1, MLLT3, TNS1, PRC1, UGGT1, LEMD3, SENP2, ZNF143, CCDC126, COL3A1, DDX47, SRP68, EIF2S1, ELF1, VIPR2, LSM14B, DIMT1, POLE3, TRIM40, DLG1, DERL1, DENND5B, UGP2, CLOCK, VWC2, TEK, CRIP3, ELP1, DGKD, CLK4, DCUN1D4, YME1L1, SRSF4, HNRNPH3, IGFBP5, NUP107, CYB5D1, VPS13A, NUP98, SGPL1, CRNKL1, INPP5F, THOC7, ACSL1, WDR4, TBC1D4, MIS18A, TRIP10, PEX7, ADCY6, SEC24B, GIGYF1, ZFP28, PLCL1, PTMS, SAP30BP, GLA, BCKDK, NUP93, DNAJA4, AKAP11, SMTN, TPM2, NEO1, UBE4B, KCTD3, RSRC2, WDR3, DDX46, OAS3, MERTK, PPP1R11, GABRP, SRPK1, RWDD3, ARHGEF10, TECPR2, PIK3CA, WDFY3, HTR2B, LRBA, RASAL2, STRIP2, ALDH3A2, GDE1, GLO1, HNRNPM, HDDC2, PGRMC2, SOCS4, SYNPO2L, SLK, HERC4, ACSS1, G3BP2, WSB1, PSAP, ADORA3, FLNC, ABLIM3, DYNC1LI2, TOB1, LARGE1, FAM111B, TRPC1, SH3GLB2, EPB41L1, XPO4, TTBK2, SART3, SGCG, SLMAP, FCSK, UBAP2L, HK1, PSEN2, HPS5, LARP1, CYB5R3, ZNF502, GATAD1, ASCC1, SESN1, GFUS, PLRG1, ITGA11, SESTD1, ATP6AP2, PNPLA8, HEXB, TAF7, PDE3A, ITSN1, USP13, NADK2, CAPRIN2, TFRC, CUL4B, DMD, SEC22C, ASXL2, PARD3B, POSTN, MYBPC3, PRP4K, NELFCD, TARS1, ACP1, CHCHD4, PAPOLA, SPEN, NFAT5, GAPVD1, AGO1, PNN, DHX36, PDE5A, CDH2, AKT1, RNF40, MDN1, NLK, STRBP, PSMA2, YARS1, SUPT7L, MAP4K4, HSPA4L, CYFIP1, APLP2, PPARA, ANP32E, SLC39A7, REST, ARL1, IFNAR1, CTNND2, SHC1, MRPS5, PDE8A, EFEMP1, MTMR1, ARHGAP29, IWS1, YLPM1, LTN1, TRPM7, POLD3, DELE1, UPF3B, DNAJC21, ERP44, ZFC3H1, CFL2, PSMD6, NR3C1, CTNNA1, DAP3, ABCA8, SETD2, DHX16, URM1, LONP2, ACP6, HCFC1, CAND1, PHIP, LAMB3, OXCT1, GNB1, ANK1, DYRK1A, SCN7A, MARK1, ANKFY1, PCDH7, PEX26, DNMT1, ATP5MC3, PEX19, MAP3K4, KHDRBS1, MAPK4, RTCA, TCF3, SSR1, PKD1L2, UCHL5, EIF2B4, CCNJ, ERBIN, PAF1, STAM, OS9, ANK2, ME2, VPS29, BAZ2B, POLR2B, CIPC, TJP1, SUPT5H, NCOA1, TP53BP1, ABCC9, PCTP, NME7, C5orf46, VIRMA, PRKDC, DMAC2L, CYP1B1, ADCY9, FKBP3, NIPAL2, PPP1R7, HDIP1, HMCN1, NFX1, BBS9, RINT1, PAN2, SENP3, DNMT3A, LRCH3, MYO18B, SIPA1L2, GSPT1, HECTD4, UBR5, ALAS2, ABRAXAS2, SPTB, USP24, TP53INP2, IPO8, CNTRL, SNAP23, ELAPOR2, ACTN4, ACVR1, MYOM3, ZHX3, NFATC3, TCP11L1, ARL6IP4, POLB, RYR1, APBB1, CALU, LRPPRC, MYCBP2, AKAP8, ZNF239, DDX27, ESF1, CNOT2, SPCS3, PRKG1, PHKB, SLC26A2, UPF2, NFE2, MYOZ2, ZFR, POLR1D, ROCK2, POLQ, PKD2, DHX29, ATP6V1D, CYFIP2, PPP4R1, RIC8A, UBE3A, CRACDL, CNBP, MYH10, NAT10, ACSL3, SACM1L, MYOC, SF3B2, ACYP2, ZNF680, ABI1, ROR1, GLE1, SYF2, EZR, AP5M1, GRB2, COPS7A, C1R, IFT172, FTSJ3, RALB, RNF10, SHROOM3, TMEM59, ELMO2, ANKRD11, NDUFA5, TBCEL, NSD3, ARPP19, EIF4G1, HDAC2, RSRP1, PFKP, NCOR2, CALR, GINS1, ARHGAP24, STAB2, MBOAT2, SDE2, ATXN7L1, NOP16, CTNNB1, ATP13A3, ANXA7, NDUFAF7, USP5, USP4, ACIN1, ANKRD17, PSD3, MTERF2, TSPYL4, PBRM1, UBE2E1, ARRDC3, MAEA, TRAPPC4, SMARCA4, CNNM1, PRELID3B, PPWD1, HNRNPR, PDCD11, AKAP12, SLC4A3, IFT57, ACO1, TMBIM6, CD74, FASTKD2, PSME3, PTPN3, PIKFYVE, RNMT, TEX2, ODF2, USP9X, SFXN1, HEG1, SLC22A4, STAMBP, DCBLD2, RB1CC1, SSR4, PRPF38B, GPRC5C, CDC42BPB, PWP1, MPP7, BLTP1, CPSF2, COPS6, TTLL7, BRD8, PAXIP1, MTFR1, EPRS1, FAR1, TRIM33, ABCG5, COG5, MYOM1, XPO1, GZF1, NBEA, BAG6, USP33, SEMA5A, CDKN1B, DCAF7, DZIP3, TTLL5, PTK2, PLCE1, CD163, CTCF, CBLB, ARHGAP1, SLC2A1, MICU1, CALD1, PARP6, SMARCC1, NCAN, RTTN, STYXL1, LUC7L2, ZDHHC6, ZNF326, TYW5, MXD1, RAPGEF2, WIPF1, PHF6, CEP192, EPB41L3, ETFDH, DDX24, ARAP1, RB1, AGPS, RAB3IP, AGGF1, AP3D1, CUL4A, PTPRF, TKTL1, AP3M1, CTR9, PTPRR, PPIE, RNF38, KMT2A, UBAP2, TMCO1, IQCB1, PLOD2, DYNC2I1, MRPS26, SFRP1, DHX38, TBC1D31, CIRSR, ATXN2, APEH, IPO5, RADX, NTAQ1, MLANA, ITLN1, ZCCHC10, ADAMTS1, DYNLRB1, EXOSC7, USP48, THUMPD3, ULK3, JAK2, HDLBP, NR2F6, UBE3B, MTOR, P4HA2, FBXO27, SLC9D1, DVL3, DGLUCY, CCPG1, WDR7, PAK1IP1, HSPH1, MAP3K20, SGMS1, BZW2, FAT1, EXOG, SNRNP70, PCF11, CLYBL, UBR1, LYST, DAAM1, SPOCK1, SPG11, PFKM, MLX, LMNB2, MOB1A, KRIT1, SRRM2, ALS2, PELP1, AFG2B, COG6, ELP2, GFM1, XIRP1, NAE1, DCTN1, MSRB2, UBAC1, ACYP1, PTPRK, RPRD1A, UQCC2, DDX42, PON2, PHLDB1, DECR1, PRPF18, MCM8, SEC31B, EFHC2, SPTAN1, PROSER1, CERS2, PARVA, ATP5F1C, LNPK, ANK3, CYTH3, NUDT9, TMUB2, PPFIBP1, DAZAP1, TACC2, BTBD10, MYLK3, DLD, CPVL, PRKAA1, RCHY1, VBP1, P3H2, ADAMTSL5, PRMT2, YEATS2, ABCC5, HBQ1, TTYH3, SLC27A6, DDB1, METAP2, XRN2, TNFSF10, PDZD2, WDR1, DLC1, MDM4, EGFR, EML1, KLHL20, MDH2, GFM2, HSDL2, ESRRG, IQGAP1, NDUFS2, FRY, MAP3K15, KPNA1, SAMTOR, NLRC5, FBXL3, MYEF2, ZC3H13, PSMD12, DNAJA2, ABCC4, ARFGEF1, XRN1, FLII, KANK2, ALKBH1, KLC1, TMEM168, UBR4, TBCC, HEPH, SMC1A, CCDC68, BBS7, UBTF, AP2M1, GOT1, G2E3, RASGRP1, POGZ, SUGP2, KIAA0319, NOP2, TMEM18, POLR3A, EXOC4, STAT6, LGTN, RYK, COL6A3, PLEKHH2, ANKRD12, CALCOCO2, MRPS22, SLC4A4, TLN1, SEL1L, DARS1, RTF1, SLC38A1, MED13L, PI15, KAT6B, RBM28, STK11, HLA-DQA2, MRPS35, RPA1, INTS7, DSP, MAF, NOP14, INTS3, DDX23, CALM1, PRKAR1A, SPARC, DOCK7, BACH1, CEP63, RBM3, KRT4, JUN, RICTOR, TOGARAM1, EMSY, PDLIM3, TIAM2, CADPS, ORC6, PALLD, TMEM164, HNRNPAB, YEATS4, MALT1, EPHX2, EMC2, IFNGR1, RMDN2, SLC39A1, AKAP9, WDPCP, CACNB2, MYO6, ERCC8, DBN1, USP34, FAM163A, MICU2, MAFB, RABGAP1, SSBP2, PKP4, CYB5B, DCAF12, FXR1, SEC62, EPB41L4A, LANCL1, TBCK, ALG13, TRIO, MOSMO, COQ9, CALB1, SETDB2, TAOK3, CASP3, VPS52, VPS13B, GRM1, SYNE2, EPC1, CREM, ARPC5, GHITM, NDUFS3, KIAA0319L, LARS1, EIF4ENIF1, IARS1, STK39, CREB1, TNKS2, FNBP1, ASB10, STAT2, PPIF, CYC1, DHRS11, PJA1, CD1C, CASP7, CPSF6, ROBO1, L3MBTL3, RBM12B, RPA3, SLC36A4, PSMG1, EIF3I, HBS1L, STK25, CRBN, RASSF8, DNM2, MORF4L2, CAPN2, SDHB, KLHL41, NEK10, LIMCH1, PPFIA2, SPTBN1, SGCB, ARB2A, CSTF2T, EFTUD2, ATP7B, KCNE1, PRXL2A, TRAPPC10, TCEAL4, VTA1, SLC71A1, CD99L2, PATJ, SKIC3, RBM10, GPHN, CNPPD1, TUT7, PRKD1, STAG3, STT3B, IFT81, GUCY1B1, MTERF4, ALPK2, SETD5, CA2, MARK4, ESYT2, CBFA2T2, SLC41A1, WAPL, DIP2C, PTPN12, AHSA1, ZNF385B, AGFG1, SNRNP200, CD55, TTC21B, GNG12, PGM1, HNRNPH2, CTNNAL1, SLC44A1, ARV1, DIP2B, FN1, RRP15, NUP214, SRRT, DST, DIRAS1, RANBP3L, MEIS2, DKK3, WDR77, BAG3, HECTD1, HSPA4, VRK1, SUPT16H, MKRN2, TCEAL1, FBN2, MSANTD4, RAD51C, REPIN1, GNPAT, TNNC1, TNRC6C, MAN1A2, ATAD2, RCN2, PKD1L1, FOXP1, NDUFA12, UFSP2, USP47, PCMT1, NPPB, PSMD11, AGTPBP1, EXOSC10, NUB1, LUC7L3, RAB35, SUPT6H, ADSS1, MBTPS1, MARCKSL1, SNX2, AARS1, RYR2, RAE1, DYNC1H1, VPS35, CAMK2B, ATPAF2, MTDH, DDX5, TARS3, SMARCA2, CCDC34, LKAAEAR1, LARP4, CCNT2, LTA4H, RBM26, SMARCA1, GPALPP1, ERGIC2, APPL1, COQ2, CAVIN3, MRPL23, ADNP, OPA1, SCAF11, ZNF638, UBLCP1, GNL3L, ALAS1, RAB2B, EIF2AK3, TCF25, BRD2, LRRC49, SNX27, SENP6, RPS6KC1, DCN, DDX39A, LSM4, CAV2, CCDC91, HIF3A, UTRN, ARMCX3, CD2AP, SLC25A46, FASTKD1, LYVE1, KLHDC2, TSPAN12, CDC40, GRSF1, CDC37L1, TRIM35, EID1, ASAP1, ANKS1A, CENPB, SLC11A1, ILF3, TNNT1, AIMP1, PDS5B, PYGB, NCOA2, KCNC4, HOOK3, ENAH, DCUN1D5, TUBB6, ATXN1, RBM17, ARNT, SCN5A, HERC1, CMPK1, PTP4A3

Column: pone.0029784.s001.xlsx-1C_44_Genes_overlap-Unnamed_6
Genes (33): SLC25A20, HLA-DRA, NIBAN1, VEGFA, TEFM, CERK, ZNF106, AKAP8L, ZNF385D, IDH3B, NPTN, ABCA1, TMEM186, ATP5F1A, HEMGN, USP2, USP16, SPTA1, EIF5B, AIFM1, PMPCB, CPNE4, NES, PROM1, ALDH1B1, COQ6, ZNF622, CRYM, RGN, FAABTP, AFDN, MFSD1, MPC1

Column: pone.0029784.s001.xlsx-1D_73_unique_genes_HLHSvsC-RV-Unnamed_6
Genes (58): FEM1A, TPST1, TFPI, ZNF180, KRABD2, MEGF8, RTN4IP1, SGK1, IFRD1, NDUFAF1, COQ7, ZNF678, MFAP5, COQ10A, RYBP, CILK1, PEX11B, TEFM, PLOD2, SLC25A37, COQ6, LDB3, ARL2BP, PIGU, DGLUCY, C1orf21, UROS, NIBAN1, EPCIP, TMEM186, NDUFA8, PSD3, ADO, DCLRE1A, PDE7A, C10orf71, RAB9B, ARSJ, LSMEM1, BORCS7, MRPL46, NDUFV1, HBB, IFI44, SPRYD4, OSGEP, ZFP3, ALDH1B1, POPDC1, C17orf75, P2RY14, LITAF, BNIP3L, GOT2, MPC1, RAB3IP, KCNJ2, BEX1

Column: pone.0029784.s001.xlsx-1D_502_unique_genes_HLHSvsC-RV-Unnamed_8
Genes (412): SUPT16H, PKD1L2, SEL1L, SMG9, TRMT13, PATJ, CAPRIN2, SNRNP70, MED29, RAB2B, YTHDC1, JUN, ITGA11, FERRY3, KDM5A, ATPAF2, KMT5B, KIF1C, MRPS26, SENP6, HNRNPM, OPA1, USP9X, PDS5B, ULK3, COL3A1, ADGRB3, SLC44A1, DHX16, NME7, CENPB, HEY2, GAPVD1, NIPSNAP2, MAP4K4, WDR59, RASSF8, WRN, ASAP1, DRC3, SCN5A, SPG7, NDUFAF7, UQCC2, TSPAN12, OR10AD1, TCF25, TBC1D31, GDE1, SLC5A1, IER3, HDHD2, TBCC, SYNPO2L, DPF3, ITGB3, JAM3, UBE3A, LIG1, PPFIA2, ENAH, TAOK3, PLK4, KPNA1, TNKS2, DSG2, CBFA2T2, MLH1, HK1, LRPPRC, WDPCP, WDFY3, NUP98, RNF32, EIF4ENIF1, ITGB1BP1, PTPN3, PDCD11, CADPS, NUP93, TTC14, ZCCHC10, CLOCK, XRN1, COG5, FYCO1, WAPL, VPS13C, SREK1IP1, DMD, AP2M1, SESTD1, HIF3A, CCL19, LARP1, ADORA3, TRIM40, AKAP9, OS9, CALM1, FOXP1, TKTL1, STS, NOP2, TFRC, EDC4, KCNC4, GRM1, DHX29, CCKAR, DLG1, GIGYF2, USP5, PITPNC1, KANK2, RBM3, HDLBP, CD74, MARK4, RASGRP1, SLC11A1, TNNT1, SLC9A8, ABCA1, SMNDC1, HCFC1, NBEA, PHLDB1, ACSS1, SLC22A4, PTMS, USP34, CCNJ, UBXN1, MXD1, ATXN10, PLRG1, DAAM1, MYOM1, RSRP1, PUM2, THOC7, CSPP1, COPS2, ZNF326, RYK, DENND5B, ATP7B, TBC1D4, SPTBN1, ABCG2, HBQ1, KMT2A, WDR35, ANK1, INTS3, MYL3, USP47, CTNNB1, ZNF544, NAV2, SOCS4, ATP6AP2, CACNB2, IARS1, HENMT1, SMC1A, DCTN1, MORF4L2, SLC14A1, FGF12, LKAAEAR1, XPO1, NPPB, DBN1, CCDC68, EIF3D, MORC2, CFAP45, IQGAP1, STK33, PYGB, PMP22, HSD17B4, PKD1L1, GABRP, ITSN1, HSDL2, NR2F6, DAZAP1, PPIF, SGCG, MBTPS1, NUB1, OXCT1, PPWD1, ACO1, ATP6V1H, WSB1, BAZ2A, PPME1, DOCK1, SASH1, TLN1, SLC27A6, ABCC5, TMEM164, TBL1XR1, TET1, ATAD2, FBXL3, SUPT5H, PTPRF, ANXA7, VWC2, PELP1, FTSJ3, BBX, EIF2AK3, YLPM1, KAT6A, SGMS1, UBLCP1, PPP1R18, CD1C, APLP2, GFM1, ME2, KIAA1586, LASP1, ETFDH, DYNC1H1, HBS1L, RBM17, VPS13A, ADAMTSL5, AGBL4, PLD6, CALB1, SNRNP48, TRIO, NCOA6, BIRC6, PTP4A3, SLC4A4, WDR3, SMARCC2, CPNE4, INO80, ACSM6, LIPG, NUAK1, ARB2A, AHSA1, ELP1, VPS29, HSPA4, PHF2, ENAM, GOT1, MYBPC3, CYP1B1, FGFBP3, NDUFB11, EPB41L4A, TMEM18, ATF7IP2, SRRM2, NF1, MARCKSL1, RBM10, COQ2, PDS5A, PARD3, NLRC5, ABCC9, HSPA4L, UBTF, MEF2C, CD55, DDX23, RBM23, MAP3K15, MYO18B, CNNM1, HACL2, TMEM87A, NCOA2, GNB1, AATF, TMEM168, P3H1, AARS1, TRIP10, DEFB125, PTPRR, STAT2, ITCH, MYO6, KDM3A, IPO8, CIPC, PCF11, ITSN2, GPRC5B, FNBP1, CAMK2B, VIRMA, EPB41, APPL1, PAN2, PSD3, TRAPPC10, BPIFC, LRRC49, ANKS1A, PCTP, EXOC4, PKP4, AHNAK2, FNBP4, PCM1, FGGY, ZNF480, LRRC10, UBXN4, ANK2, CAPG, RNF40, MYLK3, EED, BAG6, CDH11, STRIP2, MBOAT2, TXNL4B, ERBIN, NDUFS2, DGCR8, PEX19, FBN2, SART3, MMS19, RAD54L, PSMD1, NAP1L3, USP13, TAPT1, IFT88, MTMR1, ANP32E, SMARCC1, COL21A1, CASP7, TP53BP1, KCNAB1, POLQ, ERCC8, SEC31B, NFAT5, TIAM2, PEX26, UBAP2L, GNL3L, SLC8A1, SUGP2, NAT10, BRD2, SNX2, TP53INP2, COBL, SLC4A7, POLE3, ANKRD17, DNAJA2, SLC41A1, XIRP1, SSRP1, GSPT1, CPSF2, CYFIP2, CNTRL, CDH2, PRXL2A, BAG3, SPG11, CNPPD1, CMTR2, EIF4G3, MRPS25, WDR1, ALDH5A1, TRPM7, DMXL1, RABGAP1, PEX12, KCNE1, ABLIM3, AGBL5, OSBPL3, TMEM71, CLGN, EZR, NDUFA6, LOXL2, DNAJC21, NCAM1, ATP1A3, INTS2, ARFGEF1, CLPX, DNAJA4

Column: pone.0029784.s001.xlsx-1D_23_genes_overlap-Unnamed_6
Genes (19): PROM1, GAB3, BEST3, SPTA1, SPOCK1, SFRP1, COL6A3, SLC25A20, ZNF106, PI15, AIFM1, CRYM, MCTP1, AFDN, ACO2, ATP5F1A, RGN, NEK10, USP2
